Paper: PMC12034255
Gene lists read by software from the paper's tables and supplementary files (Rummagene). Names were converted to human gene symbols, whatever the organism studied; row order is not kept.

Column: dmso-18-1263.nxml-Table_2-Gene_Name
Genes (34): ANXA1, CYP17A1, ADRA1A, BMP2, PTGER4, FXYD2, ATP1A3, JUN, SHBG, PDE3A, TGFB2, TRPV1, TSPO, ESR1, DRD1, PGR, NR3C2, GABRA5, RBP3, KCNH2, SRD5A1, PTGS2, FADS1, PON1, CHRM3, LRAT, RLBP1, PIK3CG, CYP19A1, NOTCH2, RARB, RDH5, HTR2A, PRKACA

Column: dmso-18-1263.nxml-Table_2-Gene_Name_1
Genes (33): RBP1, PPIA, CASP9, PRKCA, VDR, OPRM1, S100A9, ADRB2, SLC6A4, CASP3, AR, RDH12, BCL2, GABRA1, BAX, ELOVL4, RXRG, NR1I3, SCN5A, FADS2, NOX1, NR3C1, RAD51, PTGS1, ATP1A1, AGTR1, CASP8, PDE8B, RXRA, TGFB1, SLC8A1, MAP2, HSD11B1
